Gene lists read by software from the paper's tables and supplementary files (Rummagene). Names were converted to human gene symbols, whatever the organism studied; row order is not kept.

Genes (25): ADARB2, AKAP8L, BSG, CPSF1, CXCR5, EGLN1, EIF4E2, EVA1A, EVL, FAAH, FANCG, HAPLN1, HSPA4L, LMF1, LTO1, MAG, MEIOC, MS4A4A, NAA30, NR1H2, RADIL, SCLY, SKI, SREBF2, TIGD1
Column: v1.xml-Table_2-GeneSymbola

Paper: PMC4167014
